Paper: PMC7904175
Gene lists read by software from the paper's tables and supplementary files (Rummagene). Names were converted to human gene symbols, whatever the organism studied; row order is not kept.

Column: pone.0247303.s001.xlsx-Fig_5-Unnamed_0
Caption: Data set of figures.(XLSX)  Click here for additional data file
Genes (6): SREBF1 MTTP ACOX1 CYP8B1 NR1H4 CYP7A1
